Paper: PMC11997149 (part 1 of 2)
Gene lists read by software from the paper's tables and supplementary files (Rummagene). Names were converted to human gene symbols, whatever the organism studied; row order is not kept.

Column: 41698_2025_Article_895.nxml-Table_1-Exposure; 41698_2025_895_MOESM23_ESM.xlsx-Table_S22-Supplementary_Data_22_The_ROC_curve_for_eight_genes_predicting_the_occurrence_of_gastric_cancer_in_the_TCGA_STAD_dataset
Genes (8): ECM1, KRTCAP2, MLF2, TIMP4, DLK2, IQGAP1, PARP1, PDIA5

Column: 41698_2025_895_MOESM2_ESM.xlsx-Table_S1-Unnamed_7
Genes (1331): CD300A, DUT, TSHZ2, GABARAPL2, NDUFB4, PSMA1, COXFA4L3, NADK, SERPINA1, ASAH1, PDIA3, SIGLEC10, TANK, NBPF15, UFM1, WDR33, SSR4, C12orf57, CMTM6, FIBP, TMSB10, CAPG, UBALD2, ITGAM, LYN, SMURF1, CX3CR1, TBX21, ERH, SEPHS2, TMEM160, HLA-DMA, RHOF, COX7B, ACTB, GSDMD, HMOX1, RPS9, MCOLN2, H2AX, MDH1, CBX3, RASGRP3, ANKRD11, B2M, SPI1, TPX2, NME2, BRD7, CLSPN, HLA-DOB, LCP2, FCRL1, HBM, COX8A, ADK, GSTK1, UBE2W, TAX1BP3, NFE2, GRK6, FKBP5, RPL27, NRP2, KYNU, S1PR5, TMBIM6, CCL7, EDEM1, ARID3A, PRDM1, RPS13, HLA-A, C6orf62, SPAG7, DNAJC25, APBB1IP, LCP1, NAIP, BANK1, RPS4X, FSCN1, RPL5, NUDT21, RPL27A, LSM3, PARL, TXNRD1, PSMB8, HCST, CSNK2B, MYH9, FCGR3A, S100A3, BRK1, ITGB2, SH3BGRL3, IL10RA, MYO1G, PLAC8, RBM38, PHB2, CXCL10, TYROBP, NIBAN3, PSAP, OSTC, LGMN, ANP32B, PDIA6, NINJ1, ISCU, EZR, CALM1, CCL22, PABPC1, CALM3, HVCN1, IFT25, ANPEP, SLC39A8, MYOM2, RANBP1, GNG2, SYAP1, C12orf75, NDUFAB1, H3-3B, POLR2L, CTSL, MYC, PLEK, TRH, PDCD5, RNF149, TAP1, CCDC71L, ITGB7, ISG20, WTAP, HK3, CD48, TGIF1, FABP5, ZNF706, PRELID1, GPR75-ASB3, C1orf162, PGD, MCM4, SLC6A6, PSME2, EGR1, FERMT3, ENSA, CDK2AP2, HINT2, ASXL1, JARID2, GNG5, RPL10, HIGD1A, PCNA, ANXA11, TRAT1, FPR1, BIRC2, CMSS1, THBS1, GPI, AHNAK, PYCARD, RHEB, ATXN1, SNX2, FGD2, MRPS24, HMGB2, S100A9, ARPC5L, RPS28, SEC11A, NQO2, NME1, RAB13, PAG1, SMAP2, MAN2B1, NT5DC2, TRAPPC5, NKG7, RPS14, MTDH, ARPC1A, CCL3L1, POLR2E, BASP1, CHCHD10, GPBP1, RPS3A, HNRNPA0, DNAJB6, MTHFD2, DTYMK, WARS1, RPS18, TUBB4B, PKM, IGLL5, BCO2, PPP1CB, SRSF2, HLA-DPA1, CREM, IFNAR2, PHF19, HCLS1, CHMP4A, ANXA1, IMPDH1, EPB41L3, IL10, RSL24D1, PSMB9, IER3IP1, ENY2, CD247, HSD17B10, SERPINB1, RHOA, KPNB1, KCMF1, SPN, SKAP1, RPL18A, MKI67, MNDA, TBL1XR1, TMPO, CD36, DOK2, FNDC3B, FCER2, PSMA7, SOD2, MAFG, SPON2, AURKAIP1, RPS7, CD63, PRDX2, NDUFS5, C1orf122, YWHAQ, MRPL52, HES4, AXL, STK24, TUBA1A, EEF1G, SLFN13, ARPC2, LGALS1, NDUFB1, SEC11C, LILRB1, AQP3, NBEAL1, VPREB3, NUCKS1, SLC25A6, IL13RA1, SNX5, RPS12, STK38L, BLOC1S2, FXYD7, EIF4A1, NFKBID, CLDND1, FKBP1A, TNFRSF17, TNIP1, LAIR1, GNS, SASH3, BTG1, ARL4C, SLC43A2, CENPW, YWHAB, ANXA2, SQLE, PDE4DIP, C1QA, BIRC5, FOS, CXCL1, COX6B1, LILRA5, NUP214, OPN3, TSPAN14, RPL19, GPBAR1, ANXA5, DECR1, ECH1, USP1, TPP1, ABHD12, VPS29, TXN, BZW1, SRSF3, MZB1, CTDNEP1, PSMB3, SHISA5, TPM4, CDKN3, C8orf33, RPL36AL, NAMPT, CD248, VDAC3, CARHSP1, DEK, RPS29, TPT1, HLA-DQB1, GPR65, RPS5, IKZF1, NEDD8, TKT, KIAA1143, ANXA7, ETV6, PSMB6, RPS15A, MCL1, HMGN2, CYBA, DRAP1, RALA, EEF1A1, SNRPD3, POMP, CEBPB, IL4R, HSP90AB1, CHPT1, OST4, XBP1, ACTR2, ENTPD1, SRSF10, CD44, RAB1B, SF3A2, ACP5, DUSP1, IDS, IRF8, CYSTM1, BHLHE40, TSC22D3, NR4A3, ANO6, UNC119, HSPA8, JUN, ERN1, CD302, TLN1, LSM1, SET, MXD4, MATR3, CLIC1, RPL34, RASGEF1B, COPE, STX5, ARF6, PCGF5, LSP1, PLBD1, MICOS10, C1orf56, SFPQ, SNRPA, GZMB, CALCRL, TADA3, SGK1, ARPC3, PPP4C, LCK, CSF2RA, KDM6B, LAPTM5, CCZ1, LY6E, HLA-E, POLR2I, BCL2A1, CELF2, NDUFS7, HDAC1, TNIP2, PRDX1, MRPL51, ITGAV, FYTTD1, KIF22, PNRC1, CKLF, CAMK1, EIF3J, RPS19, ANP32E, ANP32A, DYNC1I2, CKS1B, BCAP31, MZT2A, GPSM3, P4HB, MT-CO2, ASGR1, RNASEK, PDCD4, SNRPA1, CRTAP, CENPK, TNFAIP6, GP5, ENO1, PPIH, CCL2, TXNIP, CCND3, ITGB1BP1, HKDC1, SULF2, NOP10, RPS10, MCM2, LGALS2, UBA52, FAM107B, NDUFV1, REPIN1, FPR3, DUSP5, SH3BP1, CENPM, SP110, COX7A2, BLOC1S1, IQGAP1, TBC1D10C, STMN1, TPM3, CENPF, YWHAH, CDC20, RPL37, WDR1, SLC7A11, EREG, DNAJB9, LDHA, PSME1, MT-ND6, APOBEC3B, FLI1, HSPA1B, CDKN1A, BTG2, ORAI2, NDUFB11, SEMA6B, GSTO1, VIM, COX6C, SERPINB9, CD163, MDH2, PHLDA1, CCT8, MZT2B, SAMHD1, ABHD14A, PSMA2, HLA-DMB, LTB, LSM7, TCL1A, TARS1, HAVCR2, ATP1B3, PFDN5, AQP9, ALDOA, NDUFB6, H3-3A, SPHK1, RPS26, MTPN, ETV3, TOMM5, LEPROTL1, RPL30, UBL5, ROMO1, COX5A, CDT1, PPM1G, FCER1A, CMPK1, FAM89B, NENF, YWHAE, RPL11, SUCLG1, VEGFA, RPL31, SNRPG, AFF3, PPIA, SRGN, HLA-B, HLA-DRB5, GUK1, RBP7, PLAAT4, NIBAN1, EGR2, RPL28, GNA12, UBE2J1, DOCK8, ICAM2, PARP1, CNPY3, ANAPC11, RELB, TMEM219, STK10, NDUFB9, CTSS, MAP3K2, CD59, HINT1, CDCA7, CCHCR1, PALLD, RAN, GPR137B, OAZ1, NAAA, CD68, NDUFB3, ARPP19, SELPLG, RPLP1, GABARAP, DENND2D, PI16, ZNF106, SNRPD1, ALG2, IFNAR1, SUB1, EVL, CCT4, ADAM8, TBCB, LRP1, CD79B, TFDP1, CYP1B1, RPL14, DCTN3, MRPS34, HOMER2, MT-ND1, EZH2, VCAN, SERP1, NR3C1, PRDX3, ENG, C5AR1, SEC61G, ARPC1B, SERF2, S100A8, GOLGB1, GDI2, CPVL, EIF5B, TRPS1, RALY, EIF4G2, MT-ND5, GNB2, LYZ, VAMP5, SYK, RGS2, LHFPL2, TYMS, LDHB, CCDC50, STK17B, KCTD9, LIME1, RGS1, TALDO1, ENDOG, SNRPF, N4BP2L1, TK1, RPL6, TNFSF13B, ITM2C, PID1, SMOX, ADAM23, CALR, RPS6, NUDT1, GLO1, HERPUD1, SOD1, PPP1CA, CKS2, CRIP1, U2AF1, FDPS, EBP, SKIL, CXCR4, SLC3A2, KLHL5, MS4A7, PRDX5, RPS23, CD14, PTPRC, GALNT1, WAS, TSC22D1, GPR157, VKORC1, RPL37A, B3GNT5, RBM17, MACROH2A1, S100A12, CCL4L2, MT-ND3, PKIB, YBX1, DDX1, S100A6, FKBP2, MRPL12, SLC41A2, LILRB4, RPL9, TSPO, DENND5A, SSU72, GZMM, DAZAP2, DDX39A, SSR3, SOCS3, GLRX, HRH2, LYPD2, RPS27A, KLRD1, TFEC, IER3, SAMSN1, CCT5, PSMA6, KTN1, HMGN1, EIF5A, OAS1, H4C3, RPL13A, FNBP1, TAF9, FEN1, PNRC2, TCF7L2, IFI30, FXYD5, FLNA, RBPJ, CAP1, PRKCB, TLE5, RPS3, CD52, RPL4, PTTG1, LYST, CFL1, CTSC, IL1B, AP2S1, ABI3, OSTF1, CSK, RPL15, MYL6, CUX1, CD2, NDUFA12, TRAF1, GABARAPL1, DENND1B, TTC38, KIAA0040, IFITM1, DPYD, PDE4B, ARLN, GCA, NCF2, PMVK, GNA15, VMP1, MT-ND4, HCK, NDUFC2, RPL36, LRRC25, FGR, TPI1, MRPL11, ADISSP, BCR, PARK7, BIN2, S100A4, TNFRSF4, UTRN, HOPX, HNRNPAB, MT-ND2, NDUFV2, IFITM2, GYPC, ANKRD28, CXXC5, THEMIS2, RPL38, INSIG1, CST3, UBE2L3, SPAG9, RNPEPL1, NDUFB10, CLTA, SLC7A8, ARHGDIA, MEOX1, CCR7, MT-CO1, EAF2, ATP6V0C, EIF4A2, SPOCK2, APLP2, CTSW, H2AZ2, USP12, HSP90B1, EEF2, FGL2, NME1-NME2, RPA3, LILRA2, ATF4, DAPP1, PDLIM7, PMF1, SRSF4, SSR2, MANF, NDUFA2, NBPF10, CDV3, FCER1G, GCLC, SLC7A7, HNRNPR, EVI2A, RAC2, ZFYVE16, GIMAP1, ERLEC1, NFKB2, NFE2L2, RGCC, TXNDC17, RAMP1, UBE2C, DBI, PSMB10, UQCR11, LIMS1, TXN2, IDH2, FCRLA, RRBP1, MRPL23, S100A10, PNPT1, ARPC5, PIN1, LAIR2, TRAF3IP3, LACTB, MEGF9, AIF1, CD58, HSP90AA1, TUBA1C, CARD16, GIMAP5, ITGAL, CDK4, HMGB1, RNASET2, TIMP1, SAMD9L, CSF3R, SPCS2, ARPC4, RPL10A, NASP, MT-CO3, EIF3E, HNRNPC, ATP6V0B, MORF4L2, CFD, CHCHD2, NDUFS6, COXFA4, CLEC10A, CNN2, ALKBH5, PCNP, SDF2L1, RCSD1, NACA, KLF13, RPS4Y1, IL1RN, CORO1A, TCIRG1, HNRNPA3, OGFRL1, ATP13A3, MIF, SLA, CD9, TMEM258, PFN1, PPP1R14B, HLA-C, RALGPS2, SMC1A, PIK3IP1, DSE, RPN2, ETFB, RPL21, LTA4H, CCNA2, MTSS1, RPS25, CLEC2B, PIM3, GZMA, RPL8, PPP1R15A, UQCRQ, GADD45A, VOPP1, PTPN6, GAPDH, NUSAP1, ZYX, TNFAIP8, CXCL16, KRTCAP2, TPST2, IL32, PSMA5, RAB9A, CD47, BANF1, CDC25B, MCM7, DHFR, PMAIP1, BLVRB, RNF145, RPLP0, NDUFA13, IL7R, SOX4, DYNLL1, UQCRH, CD300E, TIMM44, RAD21, MAFF, KLRF1, RPL39, CXCL2, SRM, NAA50, PPIF, MARCKS, GNLY, ITGB1, NDUFB8, NUCLEOLIN, MYL12B, ID3, ACTG1, SERPINF1, NFKB1, CNPY2, BRI3, GNAI2, FCN1, DDX21, PIK3AP1, PILRA, DDIT4, ZFP36L2, VMO1, HSPA5, ADA, PHPT1, CDC42SE2, NCF1, PTPRCAP, RBM3, TNFRSF18, TMED2, FGFBP2, NPC2, RPLP2, RUNX3, RPL36A, MT-ATP8, PSMD8, COTL1, TOP2A, KLF6, PRAM1, MAP7D1, TBC1D13, NABP1, RABGAP1L, TM9SF3, SEC61B, HLA-DQA2, BBLN, PPIB, TMEM176A, RPL3, UQCRC1, SLC11A1, DDAH2, NCR3, PTMA, CBX5, HNRNPK, CD79A, MT2A, N4BP1, CCR8, RPS16, CDKN1C, TMEM176B, MSC, PPP1R18, IL2RG, H1-3, ITGAE, IFITM3, KLRG1, CYBB, DNMT1, NUTF2, SLC7A5, SIRPG, MED4, ANKRD36, POU2F2, GPR183, HSPE1, NAP1L1, PLP2, RBM8A, DUSP4, TOMM7, ADAM19, OLR1, ATF5, CD69, RHOQ, HLA-DPB1, HNRNPD, YPEL5, ARID5B, SDC4, ARL8B, CPPED1, JUNB, DSC1, ATP2B1, TMSB4X, APOBEC3C, CCL3, PEA15, RPL23A, HLA-DQA1, SNRNP25, MAP2K2, SUMO2, CSTA, CD99, GSTP1, GNG7, SKAP2, TMEM106C, CAMTA1, UCP2, CAPZB, NDUFB2, TAGLN2, SLC16A3, CD82, ZEB2, ZNF90, SERBP1, PSMB7, CCNB2, NHP2, RPL35A, UBE2A, TGFB1, MMP28, BIN1, SAT1, ZWINT, RETN, ARHGDIB, MGST1, PLK3, LPXN, H2AZ1, NMT1, PSIP1, RAP1B, FXYD2, SNRPE, NDUFA11, IL1R2, MYL12A, SKA2, ACAA2, PSMB2, MS4A6A, SLC25A5, RPS21, PLXDC2, BLK, MARCKSL1, N4BP2L2, NDUFA1, CSF1R, PTPN18, TYMP, EIF3L, SERPINB2, SSRP1, EHMT1, ARID5A, ABRACL, LGALS3, DENND1A, RPS27, C19orf38, MYO1F, NUCB2, SMC2, LGALS9, RPL32, EMP3, HBB, MT-CYB, GTF3A, GPX4, TRAPPC1, ALDH2, SDC2, TCEA3, CXCL3, TMBIM4, EMP1, SORCS3, ALOX5AP, EDA, TBXAS1, IL17RA, ATAD2, RPL35, ANKRD12, GIMAP4, CSNK1A1, RNF213, ATP6V1F, CBX6, CD83, H1-4, MSN, CEBPD, BLVRA, ARF5, HBA2, RPS15, KCTD12, PRSS23, CCL4, KLF2, CDH23, LMNA, EIF2S2, RPS20, GMFG, HNRNPA1, RPL7, CLN8, ARL6IP5, PPP2R5B, LST1, MT-ATP6, RNASEH2B, SMIM3, RHOB, HLA-DRB1, BIRC3, ANXA6, XRCC5, ITGA4, JOSD1, LILRB3, VAMP8, LSM2, DAZAP1, RPL13, PSMA4, ANKLE2, TMEM123, CLEC12A, NUDT16, HNRNPA2B1, RPL12, CNP, RPSA, CISD3, SDCBP, CCL5, BEST1, CD37, PIM2, CHD2, CD74, ARHGAP4, IL4I1, PRKDC, TNFSF10, GIMAP7, HMGA1, RNASE6, PRF1, SELL, IGFBP7, TUBB, RPS17, HMGN3, RPL7A, FKBP11, ERP29, NAA10, RPL26, UBE2L6, EIF5AL1, RRM2, LRRK2, LRRFIP2, CREB5, NDUFB7, RPL17, SCIMP, AHR, MPEG1, MCM5, TCTN3, CORO1B, PRXL2C, LMNB1, S100A11, FAU, SMS, NHERF1, ANKRD55, IER2, ALCAM, ADD3, SCP2, OPTN, CST7, PGAM1, TNFAIP3, AGTRAP, RAB24, COX6A1, CLPTM1L, ABCA1, LSM4, SLC25A3, FTH1, DAD1, RAB11FIP1, ENHO, EFHD2, MT-ND4L, COMMD3, RTF1, FAM177A1, ITM2B, RPL29, RPS2, YBX3, LILRB2, CD38, CHMP4B, CYTIP, SRSF9, PCBP1, ZFP36, FBXL5, PLAUR, RIT1, GINS2, REL, ABLIM1, LBR, NMB, RAC1, SMC4, RPL18, GMPPB, CSTB, RPL23, YWHAZ, TUBA1B, STXBP2, NFKBIA, CYLD, EIF1, RAP1A, HLA-DRA, BID, CLEC5A, SESN3, HNRNPA1L2, FTL, HNRNPF, TRAM1, GK, CD3E, RPL41, RPS11, TESC, BAX, GZMH, PGLS, SQSTM1, AKR1C3, LILRA1, RGS19, DUSP6, TMEM156, MAFB, G0S2, EEF1D, TFPI, ACTR3, MGLL, SNRPB, MLF2, PTP4A2, HELLS, MCM3, CCM2, OSBPL8, POLR2J3, CAPN2, RPS8, DONSON

Column: 41698_2025_895_MOESM3_ESM.xlsx-Table_S2-Unnamed_1; 41698_2025_895_MOESM8_ESM.xlsx-Table_S7-Unnamed_1; 41698_2025_895_MOESM10_ESM.xlsx-Table_S9-Unnamed_1; 41698_2025_895_MOESM12_ESM.xlsx-Table_S11-Unnamed_1
Genes (369): HSP90AA1, MRPL11, DUSP6, EZH2, NAAA, CDT1, RIT1, RPL5, ATP13A3, SKAP2, SPON2, NDUFB6, LILRA5, DHFR, RTF1, SLC11A1, SPHK1, TUBA1A, POLR2E, ITGB1, HSPA1B, RPS11, PCGF1, ATF4, STK38L, GAPDH, CLPTM1L, S100A6, RNASEH2B, HK3, RPL29, IFITM2, PDIA6, HLA-DPB1, ITGB1BP1, LRRFIP2, BCL2A1, RAC2, AP2S1, ISG20, KRTCAP2, FAM89B, ATF5, RPL4, CDV3, FKBP2, CBX5, CYLD, FXYD5, PKIB, LSM2, TAP1, CBX3, GIMAP5, FLI1, CD82, ANP32E, GPR183, DDAH2, CARD16, ANPEP, FGFBP2, CYP1B1, XBP1, GABARAPL2, TRAF3IP3, NT5DC2, TTC38, MYL12B, HLA-DRB5, NFKB1, CCNA2, TADA3, TMEM176A, SPCS2, CAP1, CTSS, REL, PSMB10, ZNF106, ENTPD1, VMP1, RPS26, HLA-DQA1, TUBB, PID1, NMT1, UCP2, ENSA, NUCKS1, VAMP8, ALCAM, PPP1R18, HLA-DRA, CX3CR1, SSRP1, SRSF4, GINS2, GDI2, SQLE, IER3, CDK4, RPLP1, LACTB, CEBPB, ADD3, LDHA, CTSW, RHOQ, LGALS3, TXNDC17, SERPINB2, DYNLL1, RPL34, TNFRSF17, SUB1, FXYD7, TPP1, GLO1, PARK7, RPL28, HNRNPF, C8orf33, DENND1A, ARPC3, PRELID1, PRDX5, FCN1, GIMAP4, MIF, CDC25B, MRPL12, SMC2, CREB5, KTN1, CTDNEP1, FIBP, TYMP, PILRA, LYPD2, ARLN, TESC, CALM3, PPIH, THBS1, HLA-C, HLA-DRB1, DAZAP2, NFE2, PLAUR, GPBAR1, HELLS, DOK2, TANK, TIMM44, ASB3, MPEG1, PRDX1, SH3BP1, VKORC1, NENF, AKR1C3, CENPF, CALM1, HLA-DQA2, HSP90B1, HES4, PDIA3, ADA, RPL31, SERPINB1, BLK, PRKDC, VAMP5, IFITM1, MRPL52, MDH1, CORO1B, CD302, OSBPL8, GSTK1, SUMO2, EIF5A, RPS14, LMNB1, APOBEC3B, MAP3K2, MCL1, SEC11A, PSMB8, NMB, EIF4A2, RRBP1, BRK1, B3GNT5, MS4A7, MSC, CLEC5A, GNA12, PSMA6, LHFPL2, EIF4G2, CD47, TBXAS1, FCER1A, ATP6V0B, FXYD2, ITGAM, VMO1, RPS18, PNRC1, CNN2, GCA, CELF2, RPL12, EAF2, NUDT21, SLA, LGALS2, INSIG1, STXBP2, AFF3, HNRNPAB, BZW1, ATP1B3, RPS5, FDPS, DUSP5, TMSB10, ITGB7, NDUFC2, DDIT4, UBA52, CLEC10A, SLFN13, CD52, PGAM1, ERP29, FAM177A1, ITM2C, SUCLG1, NDUFV2, ITM2B, SNRPE, MT2A, ABLIM1, HSPA5, PMF1, PHPT1, BCR, DNAJC25, HLA-DMB, PSIP1, APOBEC3C, PEA15, HINT1, TSPAN14, KIF22, RABGAP1L, NUDT1, ITGA4, JARID2, APBB1IP, HBM, VPS29, RNASE6, CENPW, S100A3, WDR1, FNDC3B, ANXA1, RPL27A, CLN8, PIN1, CENPM, SNRPF, PTPN18, SH3BGRL3, PPP1R14B, MEGF9, FKBP1A, CXCL10, ARHGDIB, IQGAP1, LILRB3, ASGR1, NDUFB10, LCP1, LPXN, RPL32, DAPP1, DTYMK, GSDMD, MTPN, HMOX1, GNLY, IL4I1, SLC7A5, MNDA, NASP, PSMA2, UQCRQ, ABHD12, HSPE1, MAP7D1, HOMER2, TXNRD1, BANF1, S100A11, CBX6, ARPC1B, COX5A, BIN2, TCTN3, CNPY2, ITGAL, MYL6, NDUFB9, EMP1, ANKRD36, RAB24, HLA-E, CD36, ACP5, PSMB7, EEF1A1, LAIR2, TAGLN2, PRSS23, CD59, KIAA0040, CDKN1A, CCZ1, ITGAV, MCM5, SLC7A7, LST1, HLA-DOB, ATAD2, EIF2S2, TCL1A, S1PR5, TNIP2, MRPS24, ARPC2, PDE4B, FLNA, HLA-DMA, FCER1G, CHD2, LTA4H, GALNT1, HLA-DQB1, DOCK8, PIK3AP1, ADK, RALA, ARPC4, GSTO1, ABHD14A, SP110, CCT4, CXXC5, RCSD1, HMGN3, SAMSN1, CD300E, CTSC, PHF19

Column: 41698_2025_895_MOESM3_ESM.xlsx-Table_S2-Unnamed_3
Genes (368): SNRPF, ANKRD36, CELF2, CLN8, LTA4H, LRRFIP2, CDKN1A, FLI1, HK3, SPHK1, VMO1, MRPL52, ARLN, DNAJC25, ANP32E, NUDT1, ABHD12, RNASEH2B, SAMSN1, ZNF106, PDIA3, ISG20, LSM2, DAPP1, TESC, MSC, S1PR5, TIMM44, CENPM, PEA15, RALA, KRTCAP2, REL, APOBEC3C, MNDA, ERP29, LCP1, TRAF3IP3, ARPC1B, NFE2, VKORC1, WDR1, DENND1A, RNASE6, ITGB1, MRPL12, HNRNPAB, GPR183, HMGN3, B3GNT5, RPS14, PGAM1, FLNA, RPL4, TNFRSF17, RHOQ, HNRNPF, RPL31, PRDX1, EEF1A1, ITGAV, KIF22, DOK2, TTC38, PCGF1, CENPW, ADK, LHFPL2, BZW1, MYL12B, CHD2, IQGAP1, MTPN, EIF5A, MAP7D1, PRKDC, CTSW, PKIB, DUSP6, CCZ1, HSPE1, DUSP5, FXYD5, HLA-DRA, RABGAP1L, TSPAN14, NT5DC2, EZH2, RPS18, NMB, GSDMD, GPBAR1, STK38L, S100A3, RPS5, PNRC1, RPLP1, NENF, GLO1, RPL5, PSMB8, HLA-DRB1, BLK, BIN2, HLA-C, RAB24, SRSF4, PSMB10, CAP1, HMOX1, COX5A, RAC2, NDUFC2, RPL32, CLEC10A, S100A6, HLA-DOB, HES4, CEBPB, CYP1B1, PHPT1, PSMA2, CBX3, SPON2, UBA52, NAAA, RPL28, NUCKS1, TPP1, SUCLG1, HLA-DPB1, ADD3, DYNLL1, VMP1, HLA-DQB1, ITM2C, SQLE, LGALS3, SMC2, MS4A7, PTPN18, NDUFV2, S100A11, IFITM1, DOCK8, SNRPE, TUBA1A, LILRA5, TXNRD1, DTYMK, GNLY, HLA-DQA1, NUDT21, RPL34, PDIA6, FNDC3B, CARD16, PILRA, GNA12, DDIT4, SH3BGRL3, THBS1, ACP5, RPL12, GCA, TCL1A, SUB1, UCP2, TADA3, CORO1B, BANF1, MDH1, CD300E, TYMP, ITGAM, ABHD14A, PSMB7, IER3, KTN1, HLA-DQA2, ITGAL, CLPTM1L, NDUFB6, TBXAS1, CD302, NDUFB9, HELLS, ANPEP, MPEG1, PPIH, LMNB1, ENTPD1, HBM, DHFR, PSIP1, FXYD7, CALM1, GAPDH, MRPS24, CDK4, LYPD2, ANXA1, PSMA6, LACTB, CCNA2, STXBP2, CX3CR1, PIN1, CDT1, CYLD, SLC7A7, FAM177A1, EIF4A2, FIBP, FGFBP2, APOBEC3B, BCR, APBB1IP, HOMER2, CLEC5A, RPS11, HINT1, INSIG1, GSTO1, CTSS, MRPL11, CD36, DAZAP2, SKAP2, SPCS2, GIMAP4, FKBP2, RPL27A, POLR2E, CBX5, ADA, GSTK1, ARHGDIB, TMSB10, LPXN, ENSA, NASP, ASGR1, C8orf33, ATP1B3, SP110, TANK, HLA-DMB, CCT4, RRBP1, SLFN13, CXXC5, ALCAM, ATF5, CENPF, RPL29, SLC11A1, SSRP1, MIF, TCTN3, CTSC, OSBPL8, MCM5, ITGB7, ATP6V0B, KIAA0040, HSPA5, IL4I1, LILRB3, LST1, CTDNEP1, ARPC4, CNPY2, LAIR2, VPS29, ITM2B, HSP90B1, PRDX5, ITGA4, VAMP5, GALNT1, EAF2, CD47, MYL6, BCL2A1, ATAD2, PLAUR, PARK7, PID1, TMEM176A, TNIP2, GDI2, TXNDC17, CNN2, MCL1, SLA, MEGF9, CALM3, EIF4G2, HSPA1B, SLC7A5, NFKB1, PPP1R18, ATP13A3, UQCRQ, RIT1, PHF19, PMF1, RCSD1, FCER1A, HLA-DMA, NMT1, ARPC3, JARID2, LGALS2, TAP1, GABARAPL2, PRELID1, AKR1C3, ITGB1BP1, FCER1G, GIMAP5, HLA-E, FDPS, FXYD2, CD52, CDC25B, PIK3AP1, CD59, XBP1, ATF4, CXCL10, EMP1, FAM89B, LDHA, TAGLN2, FKBP1A, PDE4B, NDUFB10, GINS2, SERPINB1, SEC11A, CREB5, ABLIM1, CD82, AFF3, DDAH2, FCN1, PRSS23, VAMP8, HSP90AA1, SH3BP1, TUBB, CBX6, AP2S1, SERPINB2, RTF1, IFITM2, EIF2S2, MT2A, HLA-DRB5, BRK1, RPS26, ARPC2, CDV3, SUMO2, MAP3K2, PPP1R14B

Column: 41698_2025_895_MOESM4_ESM.xlsx-Table_S3-Unnamed_1; 41698_2025_895_MOESM4_ESM.xlsx-Table_S3-Unnamed_3; 41698_2025_895_MOESM6_ESM.xlsx-Table_S5-Supplementary_Data_5_Colocalization_results_for_eQTLGen_Consortium_significant_genes_in_the_UKBB; 41698_2025_895_MOESM6_ESM.xlsx-Table_S5-Unnamed_1; 41698_2025_895_MOESM7_ESM.xlsx-Table_S6-Unnamed_1; and 3 more
Genes (375): IGLL5, NFE2, RBP7, RPS18, TMPO, AXL, HLA-DQB1, NFE2L2, TOMM7, EZR, PCGF1, ACTB, HLA-E, BIN2, FLNA, SIGLEC10, SSRP1, HCLS1, SRGN, TCL1A, SERPINB9, ID3, DTYMK, NMT1, S100A6, REL, CDKN1A, CLIC1, TOMM5, ANKRD11, BLK, HLA-B, CDC42SE2, FDPS, FBXL5, MAP7D1, GYPC, CYTIP, CKS2, PSMA6, ANXA11, NAAA, IFITM1, CCNA2, MPEG1, FXYD7, G0S2, MRPS24, RAP1A, RGCC, TK1, S100A10, HSP90AA1, CORO1B, GNG2, PKIB, ARPC5, TNFAIP6, SNRPF, PARL, PHF19, HLA-DQA2, C5AR1, SF3A2, MED4, CBX6, HLA-DPB1, COX6C, NFKB1, VPS29, CKLF, HNRNPC, FEN1, FPR1, CD52, ATP13A3, NDUFB6, SGK1, SPI1, GDI2, SPAG7, DUSP4, LYZ, RAC1, NAMPT, RALY, WDR1, NDUFA13, SAMHD1, SUCLG1, ALDH2, NENF, B2M, OAZ1, NDUFB2, CREB5, GPI, HLA-DRB1, BANK1, KIAA1143, CCHCR1, ITM2B, ORAI2, S100A11, ZYX, PDE4B, GPBP1, DHFR, DENND2D, SPON2, ANKRD36, SERPINA1, MDH2, NDUFV2, LGMN, RPL13, GLRX, MRPS34, ANKRD28, MYL12A, TESC, JOSD1, BLOC1S2, NUP214, MYOM2, HBM, XBP1, LSM4, TBXAS1, C1orf162, FCN1, HLA-DPA1, CD300A, CSF3R, LRRK2, RPS23, RAN, PNRC1, RASGEF1B, RHOQ, DOK2, AIF1, PARP1, NDUFB10, TMEM160, EMP1, GPR183, PSMB6, TMEM176A, KDM6B, ANP32E, PSMD8, CMSS1, ACAA2, OAS1, EEF1A1, THBS1, ASXL1, NME1, ACP5, ANXA5, CBX5, ETFB, SEC11A, PPP4C, TMEM258, ERLEC1, COXFA4, NAIP, HVCN1, LTB, JUN, RBM17, RPSA, CENPF, CD36, GSTK1, DAZAP2, FAM107B, VEGFA, MYL6, RPS9, TADA3, CST7, N4BP1, PCNP, ALCAM, ARF5, CLEC12A, TBC1D10C, CLPTM1L, HSPA5, BEST1, CALCRL, CYLD, SERPINB2, ISG20, ARPC3, PMAIP1, GIMAP5, ITGB1, TMEM106C, GNA12, IL7R, ARPC1B, LGALS2, PSMB9, GNAI2, HERPUD1, DNAJC25, MAP3K2, ENTPD1, CX3CR1, UBE2W, RPLP1, CD63, IER3, TTC38, PGAM1, AKR1C3, NFKBIA, PIK3IP1, ATF5, NCR3, ITGB7, NOP10, ARPC4, APOBEC3B, CORO1A, NME2, FTL, GPR65, MRPL12, ZFP36L2, RCSD1, RTF1, HNRNPA1L2, ITGAV, CD300E, SKA2, HLA-C, TMEM156, SP110, CXCL10, SQLE, CCL2, PID1, CDH23, PSAP, NCF2, SNRPA, FGL2, YWHAE, RPL12, CCT4, BANF1, RPL4, C6orf62, IFNAR1, LCP1, RPS3A, RABGAP1L, FKBP5, HLA-DMA, CD9, APBB1IP, RPL27A, GADD45A, SRSF9, XRCC5, LHFPL2, RAD21, NPC2, SCP2, C12orf57, ARLN, RHOF, PILRA, RPL10A, EIF4A2, FNDC3B, TRAT1, KLHL5, RGS2, S100A12, CD14, TMEM176B, SERF2, RPL36, TPI1, AP2S1, MCM3, MKI67, CXXC5, PLBD1, CD58, SHISA5, JARID2, B3GNT5, SKAP2, MGLL, TUBB, TXN, RPL37, PARK7, CMPK1, TIMM44, EIF3J, SDF2L1, HLA-A, DNAJB6, PAG1, HSPA1B, LPXN, CD302, MDH1, GABARAPL2, VMP1, IGFBP7, ACTR2, IFITM2, SDCBP, PLXDC2, CHMP4B, RPL34, TRAF1, YWHAH, MNDA, CLEC5A, BAX, KRTCAP2, CDC25B, SNRNP25, MYL12B, BIN1, UBE2L6, LSM7, PRSS23, RPA3, MLF2, GABARAPL1, OPN3, PPP1CB, RHEB, CSNK2B, CHPT1, CTSC, HSP90B1, TGIF1, LILRB4, PRF1, GTF3A, SH3BGRL3, SCIMP, CUX1, BLVRB, ATP2B1, ERP29, CHCHD10, MSC, GZMA, PDIA3, CD247, LRRFIP2, PLK3, CNPY2, IMPDH1, YWHAZ, CXCL16, RASGRP3, FYTTD1, SQSTM1, RPL36AL, NUCKS1, SAMD9L

Column: 41698_2025_895_MOESM5_ESM.xlsx-Table_S4-Supplementary_Data_4_Colocalization_results_for_eQTLGen_Consortium_significant_genes_in_the_FinnGen_cohort
Genes (327): GCA, PDIA6, FCN1, LACTB, MRPL12, HELLS, NAAA, MDH1, PSMB7, ABLIM1, LTA4H, SKAP2, BRK1, KIAA0040, FCER1G, FXYD5, SP110, TADA3, SPHK1, CXXC5, TIMM44, ENSA, GIMAP4, NDUFB9, RPS26, SUMO2, RHOQ, LRRFIP2, PILRA, ITGB1, TMSB10, RAB24, PARK7, KRTCAP2, TANK, SNRPF, HSP90AA1, STXBP2, CENPF, IQGAP1, LYPD2, UCP2, DAPP1, ABHD12, TPP1, GNLY, ITGB7, TXNDC17, DTYMK, ATP6V0B, ASB3, SH3BGRL3, PKIB, CCT4, CCNA2, SLFN13, BZW1, VKORC1, LPXN, ANPEP, CLEC5A, NFKB1, ATF4, GPR183, SSRP1, LGALS2, RPLP1, FIBP, DYNLL1, SQLE, NUCKS1, BCR, ATF5, CTDNEP1, ERP29, RNASEH2B, RTF1, EEF1A1, ADA, EIF4G2, AKR1C3, HMOX1, CD300E, INSIG1, GINS2, MCL1, ATP1B3, FAM89B, MS4A7, ITM2B, GSTO1, CNN2, SH3BP1, DUSP5, CLEC10A, RPL29, PIN1, EIF4A2, POLR2E, BIN2, REL, FAM177A1, MT2A, LCP1, FLI1, PPP1R14B, TTC38, ARLN, FXYD2, RPL32, NUDT1, ADD3, RPL4, PRSS23, TAGLN2, EMP1, GDI2, ABHD14A, APOBEC3B, SLC7A7, TESC, CARD16, PTPN18, CBX5, AFF3, RRBP1, XBP1, ITM2C, MRPS24, VMP1, MAP7D1, LHFPL2, S100A11, CD82, S100A6, GSTK1, PLAUR, PIK3AP1, IFITM1, MPEG1, CXCL10, CELF2, ITGB1BP1, NASP, APOBEC3C, KIF22, C8orf33, NDUFB6, PCGF1, ARHGDIB, SERPINB1, GLO1, TNIP2, NUDT21, GPBAR1, CYP1B1, HOMER2, CENPM, SNRPE, ITGA4, KTN1, SMC2, PDIA3, NDUFC2, ATP13A3, MAP3K2, CCZ1, CD36, CEBPB, SRSF4, PPIH, ANXA1, CYLD, PSMA6, CORO1B, CD302, MTPN, CBX3, ACP5, HMGN3, CDK4, EIF2S2, ADK, RALA, GNA12, FDPS, TBXAS1, NDUFV2, HNRNPAB, PEA15, MYL6, RCSD1, CDKN1A, PID1, MYL12B, PMF1, WDR1, DOCK8, HNRNPF, HINT1, ITGAV, EZH2, PSIP1, FGFBP2, TNFRSF17, RABGAP1L, CAP1, RNASE6, DNAJC25, FNDC3B, HBM, HK3, RPL28, PHPT1, RIT1, OSBPL8, ENTPD1, ANP32E, ALCAM, RPS14, MNDA, TXNRD1, LMNB1, ASGR1, BCL2A1, CTSC, DAZAP2, PRELID1, DUSP6, VMO1, RPS5, TRAF3IP3, SPCS2, PRDX5, UBA52, CD59, ITGAL, CDV3, MRPL52, ARPC3, SLC7A5, VAMP8, STK38L, PDE4B, VPS29, CD47, CTSS, VAMP5, SPON2, RPL31, HSPA5, CALM1, ARPC4, CALM3, ZNF106, TYMP, SAMSN1, SLC11A1, RPL27A, SEC11A, PGAM1, CHD2, IL4I1, FXYD7, DDIT4, CTSW, GABARAPL2, NENF, JARID2, TCTN3, S1PR5, PRDX1, HSP90B1, B3GNT5, FKBP2, CBX6, ARPC1B, AP2S1, NMT1, SUCLG1, MSC, PSMB10, CDC25B, FKBP1A, SERPINB2, GIMAP5, CREB5, LGALS3, CX3CR1, GALNT1, APBB1IP, RPS11, GAPDH, BANF1, ISG20, THBS1, HES4, TCL1A, DOK2, DHFR, ITGAM, TMEM176A, PSMA2, EAF2, UQCRQ, IFITM2, HSPE1, CD52, DENND1A, PHF19, RPL12, ARPC2, HLA-DRB5, CNPY2, SUB1, MEGF9, TUBA1A, NT5DC2, COX5A, RAC2, SLA, PNRC1, S100A3, MCM5, NFE2, TSPAN14, CENPW
